Paper: PMC4402561
Source: Rummagene, which extracts columns of genes from supplementary tables. Genes are given as human symbols even where the study used another organism, and not in the table's order.

Column: DM2015-179434.nxml--Gene
Genes (25): CYP2C9, ACE, SLCO1B1, UGT1A1, HNF1A, UGT1A8, SLCO2B1, ABCC8, CYP2C19, SLCO1B3, IL10, PPARA, UGT1A7, UGT1A9, IL2, CBLIF, CES2, IL4, KCNJ11, CYP3A5, CYP3A4, CRP, UGT1A6, UGT2B7, IL12B
